Source: Rummagene, which extracts columns of genes from supplementary tables. Genes are given as human symbols even where the study used another organism, and not in the table's order.

Genes (9): NSD1, RAI1, MECP2, SNRPN, RERE, PMP22, KANSL1, UBE3A, EHMT1
Column: JIMD-48-0.nxml-TABLE_1-Dosage_sensitive_gene

Paper: PMC12240611
